Paper: PMC9934631 (part 4 of 4)
Gene lists read by software from the paper's tables and supplementary files (Rummagene). Names were converted to human gene symbols, whatever the organism studied; row order is not kept.

Column: media-17.xlsx-B_WNT3A-gene_name
Caption: chromatin accessibility and gene expression, also as found in our previous work (fig. S11, **table S17**)
Genes (428): MDH2, CPT1C, SERPINB10, CCDC74A, PCOLCE2, RWDD2B, MAPKAPK3, ENO4, ZNF669, SUSD1, ADAT1, SLC35F3, GPC1, SRD5A1, DZIP1L, PIGB, FAH, AQP11, HEBP2, A3GALT2, H1-3, MMP24OS, GNAL, DNAJC8, RCAN1, FBXO38, THSD1, AP4B1, IQCN, MRPL51, IGSF9B, GALNT18, CLSTN2, MSH3, MMP23B, OGFOD2, ATIC, SLC22A23, SYT14, ABCC9, STAP2, KANSL1, HPCAL4, HAPLN3, ARSJ, PPP2R2B, WDR18, PDHB, ST6GALNAC2, SESTD1, ZNF793, ARPC5L, PSTPIP2, MICAL1, SETD9, NDUFA10, S100A16, AP3B2, WASHC3, MZT2A, CFAP58, KCNN3, OSBP2, SCG5, PHACTR4, DHRS4, C11orf87, FDX1, SMIM26, ULBP2, ZNF283, SAXO2, NCOA1, TSPAN15, KIAA1755, CHST9, RDH13, B3GAT2, BST2, NPRL3, SLC18A1, PPM1J, SLC27A3, CHL1, PRKAA2, KLHL17, ENTREP2, ZNRF2, RCN1, TAF1B, TNFRSF13C, TRIM66, SND1, HYCC1, CNTN4, SLC47A1, PCDHA9, SH3PXD2B, RGPD5, UPP1, CEMIP, C19orf53, IL17RD, PSMD5, SLC37A4, FAT2, DAB1, RPL12, SNAP29, ZSCAN12, NDUFAF4, MAPT, SIGIRR, NPR2, TEKT1, POMT1, ALDH1L1, CYP4F11, CTBS, SNX16, PCDHA12, MRPS10, ASPA, MMACHC, H4C8, ERV3-1, RIPPLY2, DDX60L, EIF2AK3, ZNF626, CDIP1, ANKRD18A, EPHX4, IP6K2, PYROXD2, THEM4, CNN1, NPAS2, LDAF1, XRCC1, RBM15B, THBS2, GALC, TLCD3A, LZTR1, BDNF, CPSF2, ZP3, PLEKHA7, KLF15, TMTC1, CCDC116, PWWP2A, FZD7, VRK3, ZNF493, ARHGEF16, XYLT2, UBE2L3, NMRAL1, PVRIG, C9orf40, KIF6, PAPSS1, PDHX, POMZP3, SPRED2, ACSS1, OAS3, CARNMT1, RPS26, GLIPR2, CRCP, ADA, LIAT1, XPC, TSBP1, POFUT3, PAX8, CAB39L, H4C6, C5orf63, GAB2, FAM221A, PHYH, AMIGO1, RPL13, PRUNE2, NAAA, IL27RA, STX3, MICA, TCTN2, ZNF124, BACE2, SOD2, NKAIN4, TYR, ZNF785, RHPN2, SORCS1, TRPM8, SRP72, SLC1A1, SPDYE14, MYOM2, RPL17-C18orf32, PSMC3, TYW1B, PPFIA2, PXDNL, GRK3, LILRA6, SLC25A45, MLC1, PHPT1, ZNF391, CCDC122, NEK9, DPY19L2, RNASE1, ZFAND2A, CLBA1, ADH5, TNN, PARD6A, AK9, GNG12, MYOZ3, SH2D6, CCDC175, ZFP30, LBH, DNAJC15, AMACR, ATP1B1, SREK1IP1, ABCB4, GRAMD1C, COLEC11, TMEM80, AP1G2, REEP6, NEFH, ACTR8, LAPTM4B, LACC1, FRAT1, CTC1, KLHDC7A, DHRS4L2, SPATA20, FCGRT, FN3KRP, ZNF483, ZNF415, TAFA3, ALG1L2, COG6, LRRC37A2, ANAPC13, ACVR2A, TRIL, ZNF503, LGMN, AFG2B, RNF19A, CTTNBP2, SPATA1, SLC38A7, GRAMD4, ROPN1B, SLC25A24, CFDP1, P2RY1, CDC42EP5, DDOST, TECTB, MRI1, PSORS1C1, NACAD, CNKSR3, ANXA5, PPIE, OVCH1, NECTIN1, S100A13, PKDCC, PSMB9, TFAP2A, NDUFS5, ENDOG, FAM53A, EIF2AK1, MTUS1, CAND2, ZNF211, AGT, NECTIN3, GPR180, CPT1B, CPNE1, CYP4V2, BCL9, PERP, HLA-F, SHF, C1QTNF6, ZFHX3, SLFN12, IFITM3, DIS3L, FLT4, CXCL16, PDP2, SCAMP5, NBPF3, SGIP1, PSMG4, DNTTIP1, TET2, FLNB, CENPW, ACSS3, IL17RC, INPP4B, FYCO1, ARPC2, IL5RA, SULT1C4, SHTN1, CRACR2B, RETREG2, ZNF808, PROCA1, SHISA4, THY1, LGALS1, THNSL2, VCAN, LIN7A, STK31, RMDN1, PKNOX2, FTSJ3, CHST15, BKGD, MFGE8, GRIK4, PPP1R3B, ZNF492, GSTM4, GRTP1, TMEM9, OMA1, LIX1, HAUS8, ADH4, ZNF69, RFWD3, ZNF469, ACCS, GSTM3, SLC18A3, WDR91, SLC26A7, PM20D1, NDUFA6, PCDHA13, LAP3, PNMA8A, PNRC2, NDUFAF2, LRRC37A, NT5C1A, SHMT1, MTA3, PWP2, HFM1, TSPAN13, STK39, PANX2, LIMD1, PCDHA11, POLI, NUAK1, LILRB3, TOGARAM2, FBLL1, PCDHB8, DCBLD2, WDR6, YIF1B, ZSCAN1, ATP10A, SLC45A1, CNMD, SLC36A1, ASPHD2, NSUN4, TMEM38B, MAPK3, TTC23, FZD1, CRYBB2, CHST3, SPDYE15, ALDH7A1, GTF2H5, UGT2B7, SMIM3, ZNF718, RGS14, ITPRIP, LRRC34, TOX2, PDE8B, ERAP2, PGM2, MYO15A, DPM2, SCP2, DNAH5, ZNF266, UCP2, CCR1, CLHC1, GRIN2A

Column: media-17.xlsx-C_CHIR-gene_name
Caption: chromatin accessibility and gene expression, also as found in our previous work (fig. S11, **table S17**)
Genes (435): MMACHC, PSMD5, TRIM66, THBS2, OVCH1, WDR86, ATP8A2, LRRC34, SPATA20, SYT14, INPP4B, CHST3, RBM43, ZNF808, WDR6, PDZRN3, FYCO1, LRRC37A2, ACTR1A, PRKCE, EPS8L2, PLAAT3, PCDHA9, PXDNL, FAM227A, TFAP2A, NDUFS5, ACSS3, CORO7, C5orf63, EIF2AK3, LRRC19, STK32C, LZTR1, YBEY, LGMN, MPP2, ZNF391, NECTIN1, PDHB, FAH, FTSJ3, PTGR2, HEATR1, ARNT2, COG6, SMIM3, LRRC1, SNAP91, CLSTN2, CEMIP2, GPC1, HPCAL4, CAMK4, PNMA8A, BDNF, AKR1C1, FRAT1, LACC1, KHK, ZNF600, FZD1, CNN1, TSKU, FBXO39, TYR, APMAP, POLE4, ZNF419, ADH5, MYO1G, ATP10A, SCP2, POMZP3, PANX2, CTTNBP2, DCAF16, SLC18A1, FAM240C, PSTPIP2, PROCA1, PRPH, HLA-F, DNMBP, MGAT5, APOL4, TDP1, SHISA4, PIP5KL1, DAB1, QSOX2, ZDHHC5, DSCAM, PCDHA11, C4orf54, PCOLCE2, EIF1AD, STX3, CHL1, IL17RD, CPT1B, ST6GALNAC2, CYP2D6, DEMA1, SKP1, CCDC163, ADA, PIM3, SLC67A1, PCDHB8, MMP24OS, FAM221A, HLA-C, SLC26A7, TMEM229A, PPP1R14C, FADS3, PRH1, PDHX, CYRIA, LBH, AK9, THSD1, HPCA, OSBP2, GLG1, POLR1D, SPAG1, ASF1A, RAPGEF1, SRD5A1, SPA17, ERV3-1, ULBP2, TRMT9B, NELFB, DCXR, IP6K2, PLCB1, COLEC11, DRAXIN, CAST, ATIC, MYO15A, CTSK, TMEM80, RNF19A, NDUFA6, XRCC1, POLI, RBL2, BAG5, ALDOC, SYT5, RCAN1, CAVIN1, CHST15, GPSM2, TRIM45, AGT, TES, XPC, LARS1, GAB2, ANKRD18A, HEPHL1, DOCK9, ITPRIP, KIAA1755, SHC2, STK31, RGS14, GRTP1, BCL2L15, SLC18A3, CLBA1, CRTAP, EIF2AK1, PAPSS1, LCLAT1, CLINT1, ZNF415, RPS26, CLHC1, PDGFRL, ARL16, ABCC4, THY1, AP1G2, DDX10, SPATA6, NUAK1, PTER, NBPF3, PRKAR1B, WDR91, PABPC3, ZSCAN12, NME6, ERVV-1, NT5C3B, PIDD1, AQP11, MRI1, ACSS1, ZNF266, RABGEF1, FYB2, MSH3, LMF1, CMTM1, SLC37A4, TMEM258, LDLRAP1, TAF1B, PAX8, TRIM32, SLC35F3, ARV1, PDE1C, ADH4, MICB, ACCS, NECTIN3, TMTC1, OMA1, SHTN1, SLC25A24, KIF6, GNG12, HEMK1, ATP10D, RIPPLY2, SLC36A1, IPCEF1, NAAA, IL5RA, VAMP4, S100A13, ZNF492, CTXND1, CDHR5, SORCS1, ARPC5L, MTUS1, SETD9, UPP1, STK39, SGIP1, PLPP2, PRKAA2, DHRS4, CDC42EP5, ZNF215, MICA, SLC27A3, IL27RA, CCDC74A, TMEM243, FZD7, METTL27, NEGR1, KANSL1, CCR1, ETV6, ENDOG, HYAL3, HFM1, TTC23, PDP2, GATC, PCDHA13, KCNN3, SPATA22, XXYLT1, CDC34, BACE2, LIAT1, H4C5, FN3KRP, ALDH1L1, GRIN2A, AS3MT, DIRAS3, GSTM3, LILRA6, ENTREP2, NT5C1A, SMAD4, NDRG4, MRPL51, TOGARAM2, SUSD5, GUCA1B, FOXRED1, GSTM4, MTCH2, ZNF69, ZNF793, MLC1, SLC35G6, ALDH7A1, CHRNB1, SIRT5, A3GALT2, CKAP2, TMEM232, ATG10, IL12A, THNSL2, RCN3, CLDN4, THEM4, ABCB4, LGALS1, CPQ, PWP2, LRRC37A, ACER3, TYW1B, KRI1, ZNF503, MZT2A, IFFO2, ZFP30, TSPAN15, TAFA3, UCP2, EFCAB13, GTF2H5, ZNF786, LYSMD4, ADORA1, TAFA1, DHRS4L2, TOX2, NPRL3, FLT4, PRMT7, FNIP2, ZNF483, CTBS, GLIPR2, MAPDA, SPDYE13, FCGRT, OAS3, ENO4, CPNE1, MAPKAPK3, EIF2AK4, RHPN2, PCYOX1L, AMIGO1, IL2RB, FBXO32, RFWD3, INTS4, NPR2, LIN7A, DPYSL5, S100A16, ULBP3, UGT2B7, HAPLN3, SH3PXD2B, ACTR8, C19orf53, METTL17, GRAMD4, TET2, A2M, H4C8, ARHGAP26, SERPINB10, HS3ST5, ETV3, CNKSR3, LILRB3, CYB5R3, RBM6, POFUT3, NMRAL1, DDX60L, SNX16, CYP4F11, WFIKKN1, ZNF718, MRFAP1L2, CTU2, CCDC175, SLFN12, CHRNA5, DPY19L2, NDUFA10, ZNF253, CFAP126, NSUN4, CREB3L1, DCBLD2, ZSCAN23, CNTN4, GATD3, CCDC122, ZNF283, MEIOC, CDIP1, MTHFS, MRPS10, PPFIA2, TSPO, RWDD2B, ROPN1B, CRYBB2, SLC19A3, DZIP1L, GOLM1, GRK3, MAPT, MFGE8, RIC8A, ZNF696, AKNAD1, SLC22A4, AP4B1, HYCC1, GALC, SAXO2, TRAPPC2B, AFG2B, SCAMP5, PGM2, PML, NPY5R, MOB3C

Column: media-14.xlsx-A_WNT3A_vs_Vehicle-gene_id; media-14.xlsx-A_WNT3A_vs_Vehicle-gene_name
Caption: r-eQTLs in WNT3A, CHIR, respectively (labeled with circles in Fig. 3A–D, fig S12, tables S13–**14**)
Genes (13): TJP2, TAFA3, CDH8, DNAAF4, SLC35F3, LAPTM4B, PPM1J, TYR, B3GAT2, DNAH7, COA6, GNL3L, SART3

Column: media-14.xlsx-B_CHIR_vs_Vehicle-gene_id; media-14.xlsx-B_CHIR_vs_Vehicle-gene_name
Caption: r-eQTLs in WNT3A, CHIR, respectively (labeled with circles in Fig. 3A–D, fig S12, tables S13–**14**)
Genes (72): CAPN2, PXDN, POMT1, CHST15, TNXB, WASF3, CFAP58, ASRGL1, ASF1A, SNX16, DIS3L, PRKAA2, ARPIN-AP3S2, RPL17-C18orf32, EMC4, CDC34, B3GNT7, SLC27A3, SESTD1, NKAIN3, ZFAND2A, SNRK, PAAF1, LYRM1, CEMIP2, GLIPR1L2, ZNHIT3, FBXO7, FTCD, ERICH6B, VMA21, RMI2, PNPT1, TMPRSS7, NPM2, NATD1, HYCC1, KCNMB1, ANKRD44, MATCAP1, LRRC43, TRABD2A, CCDC126, KLK14, GNB4, PIK3C3, IL17RD, GRAMD1C, ZNF808, TYR, DDX3X, ZNF283, OSGIN1, TNFRSF17, PSTPIP2, ACOT4, TNN, TLCD4, MGST1, SCAMP5, CCNDBP1, DPYSL2, BRCA1, HES4, CTSF, KCNU1, ALDH1L1, OTUD3, CNMD, HDDC2, ABHD8, SLC35F3

Column: media-12.xlsx-A_Vehicle-geneSymbol; media-12.xlsx-B_WNT3A-geneSymbol; media-12.xlsx-C_CHIR-geneSymbol
Caption: in both vehicle and under CHIR stimulation, one of which disrupts the CTCF motif (**table S12**)
Genes (534): FOXP3, TCF3, HES1, NFIL3, BARHL2, MEIS3, TFEB, MEF2A, CREB3L4, CEBPD, HOXB5, ELK3, HNF4G, ZFP57, CREB1, RORA, USF2, ESRRB, TBX19, NR2C2, KLF6, RXRB, FOXA2, SOX4, HSF4, POU3F1, ETV4, ZNF708, HOXC9, ZNF610, SP8, CUX2, SPIB, ZNF680, ARNT2, E2F8, MYBL2, ATF3, FOXD3, MEIS1, ZNF320, HOXB7, GFI1, LBX2, HOXD9, ZNF574, GATA1, HIC2, MZF1, POU2F2, BCL6B, ELF2, SOX21, NR3C2, HOXB13, IRF7, ZKSCAN3, DMRTC2, LHX6, POU5F1B, RFX2, NFIB, TFAP2C, EMX2, MEIS2, KLF14, HOXD8, ZNF768, ZSCAN31, KLF13, HES7, CDX2, TBXT, KLF3, ZNF449, OLIG3, CDX1, FOXD1, LMX1B, TGIF2LX, SP9, IKZF1, PRDM9, NFKB1, FOXH1, FOXN3, DMRTA2, EHF, FOXG1, RUNX3, SOX9, RARB, ZNF382, SRF, NFIC, CREM, JDP2, PAX9, HOXB8, ZBTB14, PATZ1, ZKSCAN5, SOX8, ZNF410, TBX21, TEAD4, EBF3, USF1, MITF, ZNF740, ZNF784, NR3C1, MAFF, ZNF454, EMX1, ELF3, NR1I2, CTCFL, FOXK2, BARHL1, STAT1, TEAD1, ZBTB33, FOXO6, NR1I3, EN2, DMRT3, LMX1A, SOX10, HOXA9, SRY, IRF8, MEF2D, ATOH7, SATB1, HOXB6, E2F3, TEF, ZNF460, NR2F1, POU3F3, PRRX2, ESRRA, SOX2, OVOL2, ZFP42, ELK1, TWIST1, POU3F4, IRF5, NR1D2, SOX14, EGR1, HOXD11, PAX6, TGIF1, HOXB9, NEUROD1, FOXC2, ZNF143, CEBPE, FOXA1, ETV1, MEOX1, GSX2, PROP1, RFX4, IRF2, NR4A2, NR1D1, KLF7, BACH2, ZNF384, OSR2, HNF4A, BARX2, HSF1, ZIC5, NKX2-5, TP63, FOXP1, BHLHE22, MYC, TFAP2B, ZNF24, NKX6-2, FOXP2, HOXD10, PHOX2A, LIN54, NHLH1, ZNF530, NFATC4, ZNF324, ZNF684, GLIS3, NKX2-8, NFKB2, SOX15, SNAI2, JUN, ESX1, NKX6-1, PAX5, ZNF692, POU6F1, HOXA5, HOXC11, CLOCK, POU5F1, ZNF416, ZNF282, PPARD, OLIG1, RFX5, ETV2, ZBED2, ZNF257, FOXF2, BHLHE41, ZBED1, NKX2-2, RELA, TFEC, TBX18, FOS, ZBTB7C, ZNF317, TBX20, EGR4, MAF, GRHL1, OSR1, SOHLH2, GLIS2, RFX1, EOMES, POU4F2, TP73, PHOX2B, ZNF341, HSF2, IRF4, HES6, SCRT2, SP2, TEAD2, BHLHE40, NFYB, DBP, ZNF8, GABPA, ZBTB12, ELF1, RORC, ZIC1, POU2F3, FEV, LHX2, STAT3, CREB3, ERF, GCM1, MYF6, ELK4, NOTO, ZBTB18, E2F2, TGIF2, HINFP, HLF, NEUROG1, ZBTB32, JUND, ZNF16, EGR2, E2F4, NR4A1, FOXL1, ZSCAN29, ARGFX, NFYA, RARG, MAFA, HOXA6, POU3F2, ZNF417, TCFL5, SP1, LHX9, TFCP2, IRF3, ASCL1, TCF4, ZBTB6, ZNF85, CEBPB, RORB, KLF12, ETV6, FOSL2, ESR2, NRL, ELF4, REL, HES2, ONECUT1, ZNF582, MSC, KLF17, INSM1, GSC, TEAD3, FOXI1, CDX4, XBP1, TCF12, ZNF675, MTF1, PBX2, RELB, NR6A1, PRDM1, DPRX, NKX2-4, PKNOX2, MLXIPL, ZNF667, ATF7, GLIS1, PBX1, TP53, CREB3L1, THRB, FERD3L, ZNF274, PAX2, HOXA10, ZNF211, BACH1, PROX1, TBX15, ZNF669, MEF2B, MLX, PLAGL2, TBR1, HNF1A, TBX1, NFIX, TCF7L2, RFX3, MSANTD3, ZIM3, ETS2, KLF1, NKX2-3, BATF3, GCM2, ZNF135, POU2F1, MAX, ZNF140, SOX12, E2F6, ZNF331, TCF21, BNC2, HOXD12, KLF15, MEF2C, BHLHE23, HOXC10, GATA6, PBX3, ZNF93, TBX5, MAFK, TFE3, HES5, TCF7, POU6F2, PAX1, FOXO4, RFX7, FOXB1, NHLH2, ZNF682, ZBTB7A, SPIC, KLF9, E2F7, ZNF136, MAZ, POU4F3, MYOG, SOX13, FOXE1, SREBF1, ZEB1, CUX1, KLF16, ZNF343, FOSL1, SMAD5, HEY1, EBF1, FIGLA, BHLHA15, OTX1, SP5, PLAG1, PITX2, KLF2, NKX6-3, IRF9, TFAP4, IRF6, TBX3, ONECUT2, RUNX2, FOXA3, ETS1, MYCN, KLF5, ATF4, CEBPG, ONECUT3, DUXA, DUX4, HOXC13, SCRT1, TGIF2LY, HNF1B, OVOL1, ZSCAN4, RARA, FOXC1, VEZF1, TFAP2E, GLI3, ZFP14, THAP1, ETV5, ZNF281, E2F1, VSX2, NR2F6, ZNF549, ZIC4, VSX1, ZNF528, ZNF418, MYOD1, ZNF707, SPDEF, ZNF76, PAX4, RXRG, PAX3, ZNF189, MYF5, FOXK1, SREBF2, KLF11, SMAD3, FLI1, ZNF148, BATF, SIX1, HOXD3, ZNF263, GMEB2, PPARG, PKNOX1, VENTX, SNAI1, THRA, POU4F1, POU1F1, GRHL2, SIX2, JUNB, GATA4, SP3, OLIG2, EGR3, YY2, HMBOX1, ZNF354A, BCL6, NR2F2, ISL2, NEUROG2, NFYC, SNAI3, KLF10, CEBPA, HEY2, ZNF816, TFDP1, CTCF, REST, TCF7L1, TFAP2A, ZNF214, ESR1, NR2C1, ZBTB26, ZKSCAN1, TRPS1, MEOX2, TBX4, ETV3, ZNF701, DMRTA1, ATF6, ETV7, NFE2, TBX2, GATA2, KLF4, ZBTB7B, RREB1, LBX1, ATF2, MYBL1, FOXD2, MGA, SP4, NR5A1, ZNF75D, ZNF652, HOXC12
